Paper: PMC6722082
Gene lists read by software from the paper's tables and supplementary files (Rummagene). Names were converted to human gene symbols, whatever the organism studied; row order is not kept.

Column: 42003_2019_558_MOESM3_ESM.xlsx-S1-Unnamed_12
Caption: Systemising was measured in the 23andMe sample (N = 5**1**)  Supplementary Data 1-13
Genes (12): ASB3 CEP170 DSCAM FATE1 FUT8 LSAMP NBAS ORMDL3 PIK3CD RBFOX1 TSHZ3 ZNF223
